Paper: PMC9790931
Source: Rummagene, which extracts columns of genes from supplementary tables. Genes are given as human symbols even where the study used another organism, and not in the table's order.

Column: Table1.XLSX-Table_S1-Gene_Symbol
Caption: Click here for additional data file
Genes (198): LTA, CXCL9, GNAI3, P2RX7, CCL5, DCBLD2, GPR132, PTGIR, INHBA, BEST1, RIPK2, CALCRL, CXCL11, APLNR, ADRM1, CHST2, CCL7, CCL24, TNFSF15, IL4R, PVR, CYBB, TNFAIP6, IL15, IL18RAP, IL7R, MEP1A, SEMA4D, IL18R1, OSM, ICAM4, EBI3, CXCL8, ITGA5, GPR183, BST2, IL12B, SLAMF1, MMP14, IFNAR1, STAB1, RGS16, CXCR6, RELA, SELL, LAMP3, GABBR1, SLC31A1, NPFFR2, EREG, CD82, CCL17, CCL22, AXL, TNFSF9, ACVR1B, C5AR1, NLRP3, TNFRSF1B, LYN, IL1R1, HPN, P2RX4, IFNGR2, CXCL6, PDPN, ROS1, OSMR, EMP3, EDN1, PTPRE, ACVR2A, MSR1, PTAFR, CD55, ATP2C1, MEFV, IL1A, NFKBIA, CCRL2, SLC7A1, AQP9, MARCO, RASGRP1, MYC, IL2RB, CCL2, MET, TNFRSF9, IL1B, CD70, CD48, ABI1, IRAK2, KIF1B, GCH1, AHR, RAF1, FPR1, ICAM1, SLC7A2, PTGER2, HIF1A, ABCA1, LY6E, SLC4A4, P2RY2, SLC1A2, HBEGF, PDE4B, LPAR1, PIK3R5, TIMP1, HRH1, NFKB1, HAS2, SELE, EIF2AK2, SLC31A2, SLC11A2, PTGER4, ADORA2B, IL15RA, SPHK1, CSF3, SCARF1, F3, IRF7, NMI, PROK2, SGMS2, IL18, CXCL10, TACR1, MXD1, PCDH7, ATP2B1, NMUR1, KLF6, GP1BA, KCNA3, C3AR1, ICOSLG, LIF, ITGB8, GPC3, CD40, TLR1, IL10RA, CCR7, TNFSF10, LDLR, CX3CL1, SRI, TLR2, TLR3, ADM, TACR3, ITGB3, FFAR2, RTP4, LCP2, IRF1, NDP, PSEN1, CD69, KCNMB2, OLR1, RHOG, SLC28A2, NOD2, FZD5, CLEC5A, KCNJ2, SCN1B, RNF144B, CSF1, IL10, ATP2A2, BDKRB1, VIP, BTG2, PLAUR, TAPBP, GNA15, NAMPT, CMKLR1, OPRK1, CCL20, IFITM1, LCK, RGS1, CDKN1A, IL6, CSF3R, TPBG, CD14, SERPINE1
